Source: Rummagene, which extracts columns of genes from supplementary tables. Genes are given as human symbols even where the study used another organism, and not in the table's order.

Genes (115): ACTA1, ACTG2, AKAP3, ANGPTL2, ART3, ATP1B4, BCHE, BEX2, BLM, BMP7, C19orf33, C1orf105, CALM1, CALU, CCDC163, CCN1, CEL, CHGB, CHL1, CLDN18, CNTN3, COL12A1, COL21A1, COL3A1, COLQ, COMP, CPLX1, CPNE5, CRTAC1, CXCL1, DGKI, DHRS9, DIRAS3, DNAJA4, DNER, DPT, EGFR, EGR1, EIF1AY, ETNPPL, FAM110C, FAM81B, FGF1, FGFR2, FHL2, FOSB, FRZB, GADD45G, GALNT16, GPNMB, GPR22, GSTT1, HAS1, HK2, HLA-DRA, HLA-DRB4, HPR, HSP90AB1, HTR2B, IGFBP2, IL6, ITLN1, KCNK3, KLF10, KRT18, KRT19, LAPTM4B, LBH, LGR6, LRRC49, MCOLN3, MPP3, MSLN, MT1X, MTCL1, MUSTN1, MXRA5, MYL2, MYOZ1, NFKBIZ, NPPB, NR4A1, NR4A2, OTOGL, PDE8B, PHLDA1, PPM1L, PPP1R1A, PRG4, PWWP3B, RASD1, RASL11B, RCAN1, RELN, RGS6, RPL3L, RPS4Y1, SELENBP1, SFRP5, SLC26A9, SLC27A6, SLN, SMTNL2, SOSTDC1, STXBP6, SUSD4, SYT4, TCEAL2, TMEM176A, TMEM176B, TMT1B, TNC, TNNI1, USP46, ZNF385B
Column: 12263_2024_753_MOESM1_ESM.docx-0-127_DEGs

Paper: PMC11334388
